Paper: PMC11367136
Source: Rummagene, which extracts columns of genes from supplementary tables. Genes are given as human symbols even where the study used another organism, and not in the table's order.

Column: main.nxml-Table_1-Host_gene
Genes (9): MSC OIP5 CDKN2B MACC1 CLRN1 AFAP1 HOXC13 HOXA11 FOXD3
